Gene lists read by software from the paper's tables and supplementary files (Rummagene). Names were converted to human gene symbols, whatever the organism studied; row order is not kept.

Genes (6): AFG3L2 CLPP IMMP2L PARL PMPCA SPG7
Column: v1.xml-Table_1-Gene

Paper: PMC5093085
